Gene lists read by software from the paper's tables and supplementary files (Rummagene). Names were converted to human gene symbols, whatever the organism studied; row order is not kept.

Genes (8): CD86, CD68, CD163, TMEM119, P2RY12, MRC1, CYBA, GFAP
Column: NAN-45-278.nxml--Antibody
Caption: detection system as described in detail before 13, 14 using markers defined in Table **2**  Primary antibodies and immunocytochemical techniquesCD3Iba‐1CD68HLA‐DRp22phoxTMEM119P2RY12HC10FerritinCD206CD163iNOSCD86GFAPTG2

Paper: PMC6487964
